Paper: PMC5996548
Gene lists read by software from the paper's tables and supplementary files (Rummagene). Names were converted to human gene symbols, whatever the organism studied; row order is not kept.

Column: 12885_2018_4532_MOESM1_ESM.docx-0-Gene
Caption: Total RNA was isolated from untreated and HA treated endothelial cells (**1**)  Table S1. Sequences of primers used for quantitative real time PCR on mice. (DOCX 25 kb)
Genes (5): NFKB1, VEGFA, HMMR, GAPDH, FLT1
